Paper: PMC8871541
Source: Rummagene, which extracts columns of genes from supplementary tables. Genes are given as human symbols even where the study used another organism, and not in the table's order.

Column: genes-13-00287.nxml--Genes
Caption: 15, 26, 31, 40 and others experienced SCNA loss in advanced stage cervical cancer (**Table 7**)  SCNA loss in chromosome 6q27 in early stage vs. advanced stage cervical cancerHLA-AHLA-JPPP1R11TRIM26TRIM10HCG9TRIM31ZNRD1RNF39ZNRD1-AS1TRIM15TRIM40HCG8
Genes (9): HLA-A, POLR1H, PPP1R11, RNF39, TRIM10, TRIM15, TRIM26, TRIM31, TRIM40

Column: genes-13-00287.nxml--Gene
Genes (7): ATM, BRCA1, KRAS, NRAS, PALB2, PIK3CA, PTEN
